Source: Rummagene, which extracts columns of genes from supplementary tables. Genes are given as human symbols even where the study used another organism, and not in the table's order.

Genes (8): DMP1, ENPP1, FAM20C, FGF23, FGFR1, GNAS, NRAS, PHEX
Column: cep-2022-01459.nxml--Gene_location

Paper: PMC10764665
